Source: Rummagene, which extracts columns of genes from supplementary tables. Genes are given as human symbols even where the study used another organism, and not in the table's order.

Genes (20): AIF1, CDH2, CDX2, CYP1B1, FRMD6, GAS1, HOPX, HPRT1, HSPA1A, HTR2B, INHBA, MAD2L1, MMP13, MMP2, MMP9, RGS4, SNAI2, SP1, VIM, ZEB1
Column: 41419_2021_Article_4270.nxml--Human_gene
Caption: Strand cDNA Synthesis Kit (Life Technologies). The expression of the genes of interest (Table **1**)  RT-qPCR primers [45]HPRT1CDH2SLUGVIMMMP2MMP9MMP13CYP1B1GAS1HTR2BRGS4FRMD6INHBACDX2ZEB1SP1HSP70MAD2L1AIF1HOPX

Paper: PMC8531384
